Gene lists read by software from the paper's tables and supplementary files (Rummagene). Names were converted to human gene symbols, whatever the organism studied; row order is not kept.

Genes (6): GAPDH, CAT, TLR4, SOD2, IL18, NLRP3
Column: 417_2022_Article_5784.nxml--Gene_primer
Caption: Relative gene expression was normalized to GAPDH. The relative primers were described in Table **1**  Nucleotide sequence of specific primers used for polymerase chain reaction amplification (human)CATForward primerReverse primerSOD2RAGETLR4NLRP3IL-18IL-1BGAPDH

Paper: PMC9988813
